Paper: PMC9339481
Gene lists read by software from the paper's tables and supplementary files (Rummagene). Names were converted to human gene symbols, whatever the organism studied; row order is not kept.

Column: NIHMS1789712-supplement-Dataset_1.xlsx-Drug-target-landscape-Unnamed_1
Caption: HPOB, and TH147. Expectedly, Valproic acid and Phenylbutanoic acid displayed weak (three-digit micromolar) affinities (**Supplementary Data**)
Genes (14): HDAC6 GATD3 ISOC2 HDAC10 ISOC1 HDAC1 HDAC8 ALDH2 MBLAC2 HDAC2 HDAC5 HDAC7 HDAC4 HDAC3

Column: NIHMS1789712-supplement-Dataset_2.xlsx-BioPlex_interactors-Interactors_of_MBLAC2_according_to_BioPlex
Caption: other proteins whose GO term enrichment hints at roles in endo- or exocytosis (BioPlex, **Supplementary Data 2**)
Genes (45): SLC5A6 RNF19B IL2RA IGSF8 TTYH1 RAMP3 PI4K2A GMCL1 CACNG5 CD226 FAM131B PDPN FBRS MINDY2 GJD4 ASIC1 MANSC1 BCS1L TMEM230 SLC9A6 DLK1 BZW2 FLRT3 AGTRAP SLC39A12 APC2 SELE VAMP4 CLCN7 CDHR5 PCDHGA5 CACNG1 ZDHHC20 BSPRY ADCY9 CD63 F11R ATP11C STEAP3 GRPR BLOC1S3 EPHA7 OPCML H2AP MBLAC2

Column: NIHMS1789712-supplement-Dataset_2.xlsx-ProteomeHD_MBLAC2_coregulated-Unnamed_2
Caption: other proteins whose GO term enrichment hints at roles in endo- or exocytosis (BioPlex, **Supplementary Data 2**)
Genes (96): XPNPEP1 SKIC2 PRDX6 HDHD2 PRKAB1 UROD SEPTIN11 RNH1 CAPZA1 AP2B1 PCYOX1 LAMTOR3 VPS37A ACTR1B HAGH MDH1 SCCPDH TMED2 TRAPPC8 TRAPPC3 DCTN4 YWHAG NDUFA3 TSG101 NCK1 SH3BGRL DLGAP4 TRIP10 ANXA7 STX12 PLGRKT WDFY1 NDUFB8 TPM3 ATP5MG MBLAC2 SELENOF PPP1CB ERI3 PFN1 UGGT1 BCL2L1 MAPK9 BCL2L13 STAMBP CHID1 CRYZL1 CAPZB VPS35 OSBP PPM1A PGLS LRRC57 VPS26A PITHD1 CPT2 CCS LYPLA1 VPS25 CAPZA2 ACTR10 AK3 RHOC RAB5B ABHD14B RHOT1 EML2 SEPTIN7 PRKAG1 NDUFA12 ARF1 SEC23A TMED4 HK1 ME2 UBR4 NDUFA11 PDCD6IP SLC25A20 AP2M1 ACYP1 AGL AAMDC SNAP23 VPS28 ATP5MK SKIC3 LZIC NADSYN1 FAH GRHPR LAMTOR2 MT-ATP6 PPCS HTRA2 MPI
